Paper: PMC10806268 (part 75 of 167)
Source: Rummagene, which extracts columns of genes from supplementary tables. Genes are given as human symbols even where the study used another organism, and not in the table's order.

Column: mmc5.xlsx-h_all_v2022_1_Hs_symbols-Unnamed_212
Genes (899): ABCC10, ABCC2, ABL1, ABLIM3, ACD, ACE2, ACSM6, ACTG1, ACTN3, ADAMTS1, ADAMTS12, ADAMTS18, ADAMTS8, ADCY6, ADM, ADRA2C, ADTRP, AFDN, AGO3, AGXT2, AHI1, AKR1B15, AKT2, ALDOA, ALOX15, AMBP, AMN1, ANAPC1, ANK2, ANKRD27, ANXA11, ANXA6, AP1G1, AP2A1, AP3D1, APPL2, AQP3, AQP6, ARG2, ARHGAP17, ARHGAP35, ARHGAP42, ARHGAP8, ARHGDIG, ARHGEF25, ARHGEF9, ARID2, ARL1, ARRDC3, ASCC2, ASPN, ATF4, ATP1B4, ATP2A2, ATP2B2, ATP4B, ATP5F1A, ATP5MGL, ATP5PB, AURKAIP1, AURKB, AVPR1A, AXIN2, B4GALT1, BAG4, BAK1, BARHL2, BAX, BCAS3, BCL2, BCL2L1, BCL3, BCL6, BFSP2, BIRC5, BMAL1, BOK, BPNT2, BPTF, BRD1, BRIP1, BSG, BST2, BTK, BUB1B, C2CD3, C9orf72, CACHD1, CACNA1C, CAMSAP3, CAPN2, CAPZA1, CARTPT, CASP1, CASP10, CASP8AP2, CATSPERT, CCBE1, CCDC39, CCL21, CCL23, CCL24, CCL5, CCNT1, CCSAP, CCT6A, CD200, CD200R1, CD244, CD276, CD2AP, CD46, CD55, CD70, CD74, CDC25C, CDC42, CDC42BPA, CDK5R1, CDT1, CELA1, CELF4, CENPI, CFL1, CFLAR, CHD5, CHMP1A, CHMP5, CIITA, CITED1, CKAP2, CLASP1, CLCF1, CLSTN1, CLSTN3, CNIH2, CNOT1, CNOT7, COL21A1, COL7A1, COPA, COQ10B, CPNE1, CPNE9, CPT2, CPTP, CRABP1, CRB1, CRBN, CREB3L4, CREB5, CRHBP, CRP, CRYAB, CRYBA4, CSF3, CSNK1A1, CSNK2A2, CSRP1, CST7, CTBP2, CTDP1, CTH, CTNNA2, CTNNB1, CTSD, CTSG, CTTNBP2NL, CUL1, CX3CL1, CXCL6, CYBA, CYBB, CYFIP1, CYFIP2, CYP11B1, CYP27B1, CYP4F3, CYSLTR1, DAB2IP, DACT1, DAZ4, DAZL, DBF4B, DBN1, DCDC2B, DCST1, DCSTAMP, DDR2, DDX3X, DEFA1B, DEK, DES, DET1, DGKE, DHFR, DISC1, DLX2, DMD, DNAAF19, DNAI1, DNAJA1, DNAJC6, DNMT1, DNMT3L, DOLK, DRAM2, DRD2, DROSHA, DST, DTX4, DUOX1, DUSP1, DUSP2, DUSP7, DYNC1H1, DYRK3, E2F7, ECM2, EFNA5, EGF, EGFR, EGR3, EIF4G1, EMC4, EMP2, ENG, ENO3, ENPP2, ENY2, EPAS1, EPHA4, EPHA5, EPHA6, EPHA8, EPS15, ERCC3, ERCC4, ERFE, ERRFI1, ESCO2, ESPL1, ESR1, ESRRG, ESYT2, ETS1, EVI5, EXO1, EXOSC1, EXPH5, F8A2, FAM86B1, FANCB, FANCD2, FASTKD1, FBXL2, FBXO45, FCHO1, FCN1, FGA, FGB, FGF10, FGF4, FGFR1, FHIT, FIG4, FIGNL1, FIS1, FMN1, FMO2, FNDC3A, FOXA2, FOXC2, FOXG1, FOXJ1, FOXL1, FOXL2, FOXP1, FRK, FTO, FUT4, FYN, GABBR1, GABRD, GAP43, GAPDH, GATAD2B, GBA1, GBF1, GBP3, GCNT2, GCNT7, GCSAM, GDNF, GGT5, GGTA1, GHR, GJC3, GLI3, GLRB, GLYR1, GMNC, GNAI1, GNAI3, GNAS, GNB2, GNG7, GNRH1, GOLGA2, GORASP1, GP1BA, GP1BB, GPAM, GPD1, GPER1, GPR18, GPR37L1, GPRC5B, GRIA2, GRID2IP, GRIN2A, GRK2, GRK7, GRSF1, GSX2, GTF2E2, GXYLT2, H2AZ1, H2BC12L, H2BC17, H2BC6, H2BC7, H2BC8, H3C8, H4C6, HACD3, HARS2, HAS2, HAUS1, HAVCR2, HCAR2, HCK, HDAC1, HECW2, HERC4, HES1, HESX1, HEY1, HHEX, HIPK4, HLA-DRA, HLA-DRB3, HMGA1, HMGB1, HNRNPU, HOXA2, HOXB4, HPR, HRAS, HRG, HRH1, HSD17B8, HSP90AB1, HSPE1, HTR2A, HTR5A, HYAL2, IFNA13, IFNG, IFT20, IFT56, IGF2R, IL11RA, IL12A, IL12B, IL13RA2, IL1A, IL1B, IL21, IL23A, IL2RB, IL31RA, IL4, IL4I1, IL5, IL7, INHBE, INPP5K, INSR, INTS3, INTU, IPO5, IQGAP1, IRS1, IRS2, ISG15, ITGA2, ITGA3, ITGA8, ITGB1BP1, ITGB3, JAK2, JAM3, JUND, KAT2B, KAT6A, KAT8, KCNA6, KCNE5, KCNJ13, KCNK1, KCNMB1, KCNQ4, KDM1B, KDM5A, KIF2C, KIF5C, KITLG, KLF5, KLF7, KLHL27, KLRC4, KLRD1, KRT36, KRTAP19-7, LAG3, LAMA1, LAMB1, LAMC1, LAMP1, LAMP2, LATS1, LATS2, LDHA, LDHC, LEF1, LETM2, LGMN, LHPP, LIN28A, LLGL2, LRP1, LRP6, LRRK2, LRRTM1, LYN, MACF1, MAD2L1, MADCAM1, MAN1C1, MAP1B, MAP3K20, MAP6D1, MAPK1, MAPK3, MAPK9, MARCO, MARK2, MBIP, MCAM, MCCC1, MCF2, MCOLN1, MDM2, MED31, MEF2C, MEIOSIN, METTL14, MFAP1, MFAP4, MGAT5, MIEF1, MIS12, MITF, MLH1, MMP13, MMP3, MMP9, MORF4L2, MOV10, MPIG6B, MPL, MPP1, MPV17L2, MRPL22, MRPL58, MSMP, MST1R, MT-ND3, MT1H, MTA3, MTMR3, MTUS2, MUSK, MX2, MXD4, MYADM, MYCBP2, MYL11, MYL6B, MYO1A, MYO1D, MYO3B, N4BP1, N4BP3, NBN, NCAPH2, NCF1, NCOA1, NCOA3, NCOA5, NDEL1, NDUFA12, NEB, NECAP2, NECTIN1, NEDD4L, NEGR1, NFATC4, NFKB1, NHLH2, NIN, NINJ1, NKX2-3, NLE1, NLGN1, NNT, NOBOX, NOCT, NOP53, NOTCH4, NOX4, NPLOC4, NPNT, NPTN, NQO1, NR0B2, NR1D1, NR1H2, NR5A1, NRXN2, NSMF, NSUN2, NTF3, NTSR1, NUAK1, NUDT19, NUGGC, NUMA1, NUP62, NUP93, OBSL1, OGT, OLR1, OR10J5, OR12D2, OR13C4, OR1I1, OR2T29, OR4C13, OR4K3, OR51V1, OR56A4, OR5AP2, OR5B21, OR8J1, OR9I1, OR9K2, OVOL1, OXTR, P2RX3, PAK2, PARP6, PAWR, PAX2, PAX5, PBXIP1, PC, PCID2, PCSK9, PDAP1, PDE12, PEX2, PGAM5, PGC, PGM2L1, PHOX2A, PHOX2B, PIAS1, PIK3CG, PIK3R3, PIK3R6, PILRB, PIM1, PINK1, PIP4K2B, PKD1, PKD2, PKLR, PLA2G15, PLA2G2D, PLA2G3, PLA2G4C, PLCG2, PLEK, PLG, PLK1, PLP1, PLSCR3, PLXNA1, PLXNB3, PMAIP1, PNPLA3, POLA2, POLR2D, POLR2L, POMC, POR, PPFIA2, PPM1A, PPP1R16B, PPP2CA, PPP2R1A, PPP2R5D, PRAG1, PRKAA1, PRKAR1A, PRKCA, PRKCH, PRKCQ, PRKD1, PRMT1, PRNP, PRPF8, PRPS1L1, PSEN1, PSMB3, PSMC3, PSMD10, PSMD4, PSMD6, PSMD9, PTAFR, PTCH1, PTDSS1, PTEN, PTGER2, PTGS2, PTK2B, PTK6, PTPN12, PTPN2, PTPRD, PTPRZ1, PVR, PYCARD, PYCR2, RAB27A, RAB3D, RAB5C, RAB8B, RABGGTA, RAD52, RALA, RALB, RAN, RANBP1, RANBP2, RANGRF, RAP1GAP2, RAPSN, RASGEF1B, RASGRF2, RB1, RBBP8, RBFOX2, RBP1, RCE1, RET, RFTN1, RHOH, RIMS3, ROPN1B, RORC, RPH3AL, RPL22L1, RPL23A, RPL38, RPP21, RPS28, RPS4Y2, RPS8, RSPO2, RTN4, RTTN, RXRA, S1PR2, SAV1, SBNO2, SCAMP5, SCG5, SDC2, SDCBP, SDHAF4, SDHD, SDR16C5, SELENOK, SELENON, SELPLG, SEMA6D, SEPTIN2, SERAC1, SERPINE1, SERPINI1, SERTAD3, SETD2, SFTPA1, SFTPA2, SI, SIRT1, SIRT3, SIX5, SKA2, SKI, SKP2, SLC10A2, SLC12A2, SLC12A4, SLC16A1, SLC18A3, SLC1A1, SLC20A1, SLC22A1, SLC25A31, SLC26A3, SLC29A2, SLC2A4, SLC30A8, SLC36A4, SLC38A11, SLC38A2, SLC39A14, SLC47A1, SLC4A10, SLC4A9, SLC5A5, SLC6A3, SLC6A4, SLC7A8, SLC8A2, SLIT1, SMAD4, SMAD5, SMAD7, SMARCA4, SMCHD1, SMO, SNAP29, SNAP91, SNW1, SOD3, SORL1, SORT1, SOS2, SOX9, SPATA46, SPDYE21, SPINK2, SPRED1, SPRN, SPRTN, SPTBN4, SREBF1, SRF, SRP72, SSH3, SSTR4, STAT6, STC1, STEAP2, STK11, STOX1, STRA6, STRADA, SVBP, SVIL, SWI5, SYK, SYNGR1, SYT11, SYT17, SYT9, TAF1, TAF10, TAOK3, TBX18, TCF7L2, TCOF1, TDRD6, TECR, TEKT1, TFAP2B, TFR2, TGFB1, TGFB2, TGFBR1, TGFBR2, TH, THAP9, THG1L, THOC1, TIAM1, TIPE3, TLR9, TM7SF2, TMEM165, TMEM259, TMOD3, TNF, TNFAIP6, TNFRSF21, TNFSF12, TNFSF18, TNFSF4, TNNT2, TNR, TOGARAM1, TOMM20L, TOP1, TOR4A, TPCN2, TPM1, TPTE2, TREM1, TREM2, TRIM63, TRMT6, TRPM1, TRPV4, TSR1, TTC21B, TTI1, TUBA1B, TUBA1C, TUBB8, TUSC2, TUT4, TYMS, UBA5, UBASH3A, UBE4A, UBQLN1, UFD1, UGT1A4, UGT2B15, UHMK1, ULK1, UPF2, UPP1, UQCR10, USE1, USP36, VAMP4, VAMP8, VAV1, VCP, VEGFA, VILL, VIP, VIT, VMP1, VPS13D, VPS9D1, VSTM5, VTI1A, WASHC2A, WDR41, WDR5B, WDR62, WLS, WNK1, WRAP73, XBP1, YWHAB, ZBTB7B, ZC3H12A, ZCCHC4, ZDHHC7, ZFP36, ZFP36L2, ZFPM2, ZFYVE9, ZMAT2, ZNF207, ZNF366, ZNF688, ZNF92, ZP3, ZWINT

Column: mmc5.xlsx-h_all_v2022_1_Hs_symbols-Unnamed_213
Genes (886): AACS, AAK1, AATF, ABCA2, ABCB7, ABL1, ACSM5, ACSS3, ACTB, ACTN3, ACVR1C, ACVR2A, ADAM17, ADAMTS9, ADH1C, ADIPOQ, ADK, ADRA1A, ADRA1B, ADRB2, AGER, AGO4, AJUBA, AK1, ALG10B, ALK, ALOX12B, ANAPC13, ANK3, ANKRD17, ANO5, APH1B, APOA1, APOB, APOBEC3D, APOD, APOE, APP, AQP10, AQP11, AQP7, AR, AREG, ARG1, ARHGAP10, ARHGAP35, ARHGEF15, ARHGEF26, ARID1B, ARID5B, ARL8B, ARMC10, ARMC12, ARRB1, ASB2, ASB7, ASIC1, ASMTL, ASPM, ATAD5, ATP1B1, ATP1B4, ATP2A3, ATP2B3, ATP2B4, ATP5IF1, ATP5PD, ATP7A, ATP8B1, ATP9B, ATRIP, ATRX, AVPR1B, B4GALT1, BAG3, BAG6, BARD1, BBS7, BCL10, BCL2, BCL6, BIN3, BMP4, BMPER, BTAF1, BTRC, BUD13, BYSL, C1GALT1C1L, C3, CACNA1D, CACNG8, CALCR, CALR, CAMP, CAPN13, CAPZA2, CARD9, CARHSP1, CARNMT1, CASK, CASP3, CASP8, CASR, CATSPERG, CAV1, CBARP, CBX3, CCKBR, CCL19, CCL25, CCNY, CCR1, CCR10, CCR2, CD163, CD22, CD244, CD81, CDC16, CDC42, CDC42SE2, CDC6, CDK15, CDK5R1, CDKN2C, CEACAM1, CEMIP, CENPS, CENPX, CEP164, CEP72, CEP76, CHCHD4, CHD5, CHD7, CHMP4B, CHORDC1, CHRNA9, CIMAP3, CLASP1, CLASP2, CLSTN1, CLTCL1, CNBP, CNOT6, CNOT6L, CNTN4, COL22A1, COLEC11, COMMD7, COPG2, COPS5, COQ3, COX16, CREBL2, CREBRF, CRH, CRHR1, CRLF1, CRYBB1, CRYL1, CSF3, CSK, CSNK2A1, CSRP2, CTNNB1, CTPS2, CTR9, CTSA, CTSH, CXCL11, CYBA, CYCS, CYP11B2, CYP17A1, CYP4A11, CYP4F12, CYP4V2, CYRIB, DAB2, DAB2IP, DACH1, DAG1, DAGLB, DCC, DCDC1, DCTPP1, DDIT4, DDOST, DDR2, DDX23, DDX5, DEF8, DGKD, DGKI, DGKZ, DHFR, DIAPH1, DLG5, DLGAP5, DLX3, DMAP1, DNAH12, DNAI3, DNAJA3, DNAJB1, DNM3, DOLK, DPF2, DRD1, DRD3, DRD4, DRG1, DTNBP1, DUSP3, DVL1, DYNC1I1, EDN1, EEF2, EEF2K, EFNA5, EGF, EGFR, EGR1, EGR4, EIF3H, EIF4A3, EIF4G2, EIF5AL1, EIF6, ELAVL1, EN1, ENG, ENPP4, EP300, EPHA7, EPHB1, EPS8, EPX, ERAS, ERBB2, ERCC4, ERCC6, ERFE, ERRFI1, ETS1, ETV2, EXOSC5, F11R, F8A3, FAF2, FAM162A, FANCF, FBLN1, FBXL16, FBXW11, FCGR1A, FCN3, FFAR2, FFAR4, FGB, FGF1, FGF13, FGF20, FGF22, FGF5, FGFR3, FHL3, FLNA, FLNB, FMN1, FMO3, FMR1, FOLR1, FOS, FOXA1, FOXC2, FOXF1, FOXJ1, FOXO1, FRAT2, FRMPD4, FSCB, FURIN, FUT6, FUT7, FYN, FZD5, FZR1, GABBR1, GABRE, GALNT11, GAS6, GBA1, GCC2, GDI1, GFI1B, GGT7, GJA10, GJB2, GJB4, GLIS1, GMFG, GNAI2, GNAQ, GNG10, GNG12, GNPNAT1, GOLGA4, GP5, GPATCH3, GPC1, GPD1, GPER1, GPI, GPR148, GPR68, GRAMD1A, GRIA3, GRIN2B, GRK3, GRM2, GRM6, GSK3A, GSK3B, GSTO1, GTF2I, H2AC12, H2AC14, H2BC9, H3C12, H3C6, H3C7, H3C8, H4C12, HACE1, HAMP, HAP1, HAS3, HDAC7, HECW2, HES1, HES5, HLA-DRB1, HLA-DRB4, HMGB2, HMGB3, HNF4A, HNRNPU, HOATZ, HOXA3, HOXB5, HPRT1, HRC, HRG, HS2ST1, HSF1, HSPA1A, HSPB1, HSPB8, HTR2B, HTR3C, HTT, HYAL3, ID4, IFNA14, IFNW1, IGF1, IKBKB, IL12B, IL1B, IL1R1, IL20, IL21, IL27, IL2RG, IL33, IL38, IL4R, IL6, IL9, IMPA2, INCENP, INO80B, INPP5K, INSRR, IP6K1, IQGAP1, ITGA4, ITGB1BP1, JAK3, JMY, JPH3, JUP, KAT2B, KCNA1, KCNC1, KCNJ14, KCNK2, KCNQ4, KCNV1, KCNV2, KEL, KIAA0319, KIF26B, KIF3B, KIF4A, KLF14, KLHL12, KLRK1, KMT2A, KRT6A, KRTAP1-3, KRTAP5-7, LAMB2, LAMP2, LATS2, LCK, LDLR, LEP, LIF, LIG3, LIN7A, LIPI, LLGL1, LMBRD1, LMNB1, LRATD1, LRP5, LRP6, LRRC47, LRRTM2, LUZP4, MAMSTR, MAP2, MAP3K10, MAP3K5, MAPK13, MAPK14, MAPK3, MAPK4, MAU2, MCOLN1, MCOLN3, MDK, MEAF6, MED10, MEF2C, MFSD2A, MICB, MINAR1, MKNK1, MKRN2, MKS1, MLC1, MLLT1, MLLT3, MME, MMP13, MMP14, MMP9, MOB1B, MRM2, MRPS22, MRTFB, MSH2, MSX1, MT-ND4, MT1M, MTCH2, MTMR14, MTOR, MX1, MYB, MYO16, MYO1C, MYO1E, MYOD1, MZB1, NACC2, NCAPG2, NCKAP1L, NCOR1, NDNF, NDUFAF3, NDUFV2, NECTIN2, NEDD4, NEDD9, NEK10, NEK7, NEURL1, NEUROD4, NGRN, NIBAN2, NID1, NKAPL, NKX2-1, NKX3-1, NKX6-1, NKX6-2, NLRP10, NLRP6, NODAL, NOSIP, NPHP3, NR1H2, NR4A1, NR4A2, NRBF2, NRP1, NRP2, NTF4, NTRK2, NTRK3, NUCLEOLIN, NUDT1, NUDT4B, NUP107, NUP188, NUSAP1, OAS2, OBSL1, OCRL, OPRD1, OPRM1, OR12D1, OR13F1, OR4C12, OR4N4, OR52L1, OR56A1, OR8D1, OR8U3, OR9Q1, OSBPL3, OSGIN1, OTOF, OTOP1, OTP, P2RX4, PAFAH1B1, PANK1, PARP1, PARP10, PARP9, PATL1, PAX6, PBRM1, PCBP1, PCDH17, PDGFRB, PDHA1, PDHX, PDIK1L, PDK2, PDXK, PENK, PERP, PEX5, PGRMC1, PHC3, PIK3CB, PIK3CG, PIK3R1, PIM3, PIP4P2, PKD2, PKHD1L1, PKP2, PLA2G1B, PLAAT1, PLCG1, PLEKHA1, PLGLB2, PLN, PLPP4, PLVAP, PLXNA4, PML, PNKD, PODXL2, POFUT3, POLR2I, POLR2K, POLRMT, POT1, POU1F1, POU2AF1, PPARGC1A, PPIA, PPM1A, PPM1B, PPP1CA, PPP2CB, PRAM1, PRAME, PRDM13, PRDX2, PREPL, PRKAG3, PRKCB, PRKCD, PRKCE, PRKCI, PRKCZ, PRKD1, PRKN, PRNP, PRORP, PRR12, PRSS3, PSMA5, PSMB4, PSMB9, PSMD1, PTEN, PTGER2, PTGES, PTGIS, PTGS2, PTH1R, PTK2, PTK2B, PTPN6, PTPRC, PTPRO, PYCARD, RAB11B, RAB8A, RAC1, RAD1, RAE1, RAET1E, RAG1, RANBP2, RANGAP1, RARA, RASA2, RASSF2, RB1, RBM27, RBP2, RCHY1, RDX, REC8, RELL1, REPIN1, RFX2, RFX3, RHAG, RHEB, RHEX, RHOBTB2, RHOC, RHOH, RHOU, RIN1, RINT1, RIPK2, RND1, RNF113B, RNF187, ROPN1B, RPL10L, RPL13A, RPL24, RPL5, RPS19, RPS27A, RPS6KA4, RPS6KB2, RRN3, RRP15, RTRAF, RYR2, S1PR3, SALL1, SAMD4A, SAMHD1, SCAMP1, SCIMP, SCRIB, SDF2L1, SEMA3F, SEPTIN11, SEPTIN12, SEPTIN6, SERPINA10, SERPINB13, SERPINB9, SERPINE2, SERPINF2, SERPINH1, SETD6, SFRP2, SGK3, SH3PXD2A, SHANK1, SHANK3, SHARPIN, SHC2, SHC4, SHLD1, SHMT1, SHOC1, SHTN1, SIPA1L1, SIRT2, SKIL, SLC11A1, SLC12A1, SLC13A1, SLC16A2, SLC16A8, SLC20A2, SLC22A17, SLC22A3, SLC23A3, SLC24A2, SLC25A18, SLC25A4, SLC26A11, SLC26A5, SLC30A8, SLC4A1, SLC5A4, SLC66A2, SLC6A4, SLC7A5, SLC7A8, SLC9A1, SLC9B2, SLC9C1, SLIT3, SMAD9, SMARCA2, SMARCB1, SMDT1, SMIM20, SMTNL2, SNAP25, SNAP91, SNCA, SNRNP48, SOCS7, SORBS2, SOST, SOX10, SOX4, SP7, SPAST, SPDYE5, SPHK2, SPINDOC, SPINT1, SPOCK3, SPP1, SPRED3, SRC, SRI, SRP68, SRPRA, SSNA1, STAU2, STC2, STEAP4, STOX1, STT3B, STX11, STX16, SUMO1, SUPT3H, SUPT7L, SV2B, TACO1, TACR1, TAF11, TAF13, TAF5L, TARDBP, TAS1R2, TBC1D2, TBC1D22A, TBC1D24, TBL1XR1, TBX1, TBXA2R, TBXT, TCN2, TEFM, TEK, TERF2IP, TFAP2B, TFF2, TFF3, TFRC, TGFB2, TGFBR1, TGFBR2, TGFBR3, TGFBRAP1, THBS1, THRA, THY1, TIPE3, TLE6, TLR9, TM7SF3, TMED3, TMEM100, TMEM259, TMEM65, TMOD2, TMX4, TNF, TNFAIP1, TNFRSF1A, TNFRSF1B, TNFSF4, TOGARAM1, TOLLIP, TOMM20L, TOP2A, TP73, TPCN1, TPM4, TPRN, TPTE2, TRABD2B, TRAF6, TREM2, TRIB3, TRIM46, TRMT10B, TRPA1, TRPC3, TRPM5, TRPV1, TSC1, TSKU, TTBK1, TUBA8, TUBB, U2AF2, UBR1, UBXN8, UCHL5, UFL1, UGT2B17, UGT2B28, UHRF2, UNC5C, USP21, VAMP8, VCP, VEGFA, VEGFB, VEGFC, VPS35, VPS52, WASF1, WASHC5, WDR48, WDTC1, WFDC11, WNK2, WNT1, XAB2, YTHDC2, YWHAB, YWHAE, ZBED3, ZBTB48, ZC3H14, ZC3H7A, ZFPM1, ZFPM2, ZNF358, ZNF420, ZNF560, ZNF777, ZNF786, ZSWIM2, ZWILCH

Column: mmc5.xlsx-h_all_v2022_1_Hs_symbols-Unnamed_214
Genes (876): ABCA5, ABCB5, ABL1, ACO2, ACOD1, ACTB, ACVRL1, ADAM18, ADAMDEC1, ADAMTS12, ADAMTSL1, ADGRB1, ADISSP, ADORA1, ADORA2B, ADORA3, ADRA2A, ADRB2, AIF1, AIP, AKT2, ALDH1A3, ALG10B, ALOX12B, ALOX15B, ANK3, AP2A1, APBA1, APC, APEX1, APOA1, APOA4, APP, AQP6, AQP9, AR, ARHGEF10, ARHGEF18, ARID2, ARL5A, ARMC8, ARRB2, ASCL2, ATAD5, ATAT1, ATF5, ATG14, ATOH7, ATOH8, ATP2B1, ATP2B4, ATP2C1, ATP5F1B, ATP5MF, ATP5PO, ATP6V0A2, ATP7A, AURKA, B3GALT4, B3GNT9, BARHL2, BCL2, BCL6, BCL9L, BEST3, BLOC1S5, BMP2, BMP7, BOLL, BPGM, BPIFA1, BRD1, BRD3, BRINP1, BTK, BTNL9, C2CD3, CABP5, CACNA1D, CACNG7, CACNG8, CAD, CAMK1, CAMP, CAPN3, CAPZB, CARD10, CARD8, CASP2, CASP6, CASS4, CBLC, CBS, CCBE1, CCDC13, CCDC88C, CCL21, CCNA2, CCNB1, CCNY, CD151, CD247, CD320, CD74, CD9, CD99L2, CDHR5, CDK5RAP1, CDKN2A, CELA1, CEMIP, CENPK, CENPQ, CFH, CFLAR, CFP, CGN, CHID1, CKAP2, CKAP5, CLASP2, CLEC2A, CNGA2, CNPPD1, CNTNAP2, COBL, COG1, COL23A1, COPB1, CPAP, CPLX3, CPNE5, CRABP2, CRACD, CRAT, CRH, CRYAB, CRYBB2, CRYGD, CSF1R, CSNK2A1, CSNK2A2, CST7, CTNNA1, CTNNB1, CTNND1, CTSH, CTSK, CTSS, CTSZ, CX3CR1, CXCL5, CYBB, CYCS, CYP27C1, CYP2A6, CYP4B1, CYP4F2, DAG1, DCSTAMP, DDX6, DEFB104A, DGKE, DHX30, DIPK2A, DLX4, DLX5, DNAAF2, DNAH2, DNAI1, DNAJA1, DNAJC10, DNAJC15, DNAJC18, DND1, DNM2, DPF2, DRC5, DRD2, DRD5, DUSP1, DUSP4, DUSP7, DYNC1I2, DYSF, EARS2, ECM1, EDC4, EED, EEF1B2, EFCAB9, EFNB2, EGF, EGFR, EGR1, EHBP1, EHD2, EHHADH, EIF2AK1, EIF2S3, ELAVL4, ELK3, ELMOD1, ELP5, ENPEP, EP300, EPAS1, EPHA2, EPHB2, EPHB3, EPHX1, EPM2AIP1, EPN1, EPS8L1, ERCC5, EREG, ERMP1, ERN1, ERP27, ETS2, EXOC4, EXOSC8, EXPH5, EXT1, EZR, F2, FANCG, FBP1, FBXL7, FBXO40, FBXW7, FCGR1A, FCN2, FCRLB, FER, FEZF2, FGF18, FGF2, FGF6, FGFR1, FGFR2, FIG4, FIGN, FIS1, FMO4, FNTB, FOSB, FOXA1, FOXA2, FOXB1, FOXE1, FOXO1, FOXO3, FOXP3, FOXQ1, FOXS1, FSIP2, FXYD1, FXYD4, FYB1, GABRA1, GABRG1, GABRR1, GADD45B, GALNTL5, GAPDH, GATA2, GATAD2B, GCH1, GDF1, GDF7, GDI2, GFRAL, GGT5, GINS3, GJA1, GJD4, GLRA1, GLTPD2, GLYCTK, GNAI3, GNG5, GNRHR, GP6, GP9, GPC3, GPI, GPLD1, GPR143, GPR15LG, GPR21, GPR42, GPSM2, GRB10, GRHL1, GRHL3, GRIA4, GRIK5, GRIN2D, GRM5, GSN, GSPT1, GTPBP10, GTPBP2, H2AB1, H2AC4, H2AJ, H2BC10, H2BC12, H2BC3, H2BW1, H3C10, H3C14, H4C11, H4C13, HAO1, HARS1, HEATR5B, HEXA, HEY2, HIF1A, HIGD1A, HIP1R, HIRA, HLA-DRB3, HLA-DRB5, HMGA1, HMGB1, HNRNPM, HOXB6, HRAS, HRH1, HRH2, HSBP1L1, HSPA1B, HSPA8, HTR2A, HTR2C, HTR3B, HTR3C, HTT, IBSP, IFNA16, IFT20, IGF2, IKBKG, IL12A, IL12RB1, IL20, IL31RA, IL3RA, IL4, IL6, IL6ST, ILK, IMMP2L, INA, INHA, INHBB, INPP5J, INS, INSL5, IP6K3, IRAK1, ISCU, ITGA2B, ITGA4, ITGA5, JADE1, JAG1, JAGN1, JUN, JUP, KCNA2, KCNC2, KCNJ15, KCNK3, KCTD13, KCTD17, KCTD7, KDM1A, KDM1B, KIF14, KIF20A, KIF20B, KIF22, KIF26A, KIF5A, KIRREL1, KLF14, KLF9, KLHL17, KLHL18, KLHL31, KLK6, KLRK1, KMT2A, KNTC1, KRIT1, KRT72, KRTAP1-1, KRTAP4-2, LAMB3, LARP1, LCP1, LDB1, LDLR, LEO1, LEP, LEPR, LETM1, LGI4, LILRB2, LIPC, LIPT1, LLGL2, LMO7, LMTK2, LOC102723407, LRFN2, LRP12, LRRC24, LRRTM2, LTA4H, LTF, LUC7L, LZTS3, MAF, MAOB, MAP1S, MAP2K1, MAP2K2, MAP3K12, MAP3K13, MAP3K7, MAP6, MAP7, MAPK1, MAPK6, MAPK7, MAPK8IP2, MAPKAP1, MAPKAPK2, MDM2, MEAK7, MECP2, METAP1, MFN2, MIIP, MIS12, MKS1, MLH1, MMP1, MMP12, MMP14, MMP15, MMUT, MNDA, MOAP1, MOV10L1, MPIG6B, MSH3, MST1R, MSX2, MT-ND4L, MT1G, MT1X, MTA3, MTHFD2L, MTMR8, MUC1, MUC21, MX2, MYDGF, MYO18A, MYO18B, MYO1D, MYO5A, NAA16, NANP, NBDY, NCKAP5, NCOA3, NCOR2, NDST1, NDST2, NECAB3, NEDD9, NEFH, NEK1, NEUROD1, NF1, NF2, NGEF, NHERF1, NINJ1, NIP7, NKX2-6, NKX6-1, NLRC4, NME5, NME7, NOG, NOL3, NOS3, NQO1, NR1D1, NR3C1, NRG1, NRK, NRP1, NRP2, NSG1, NSMCE2, NTN4, NTS, NTSR1, NUDCD3, NUDT15, NUF2, NUP155, NUPR1, OAZ1, OPRK1, OPRL1, OR10A3, OR11A1, OR1L8, OR1Q1, OR2AG2, OR5M3, OR6V1, OR8D2, OR8H1, OR9Q2, OSTN, OXSM, P2RX2, P2RX4, P2RX5, P2RY11, PAF1, PAK1, PAK2, PASK, PAWR, PAX8, PCBP2, PCBP4, PCDHB1, PCSK5, PDCD5, PDE12, PDE4D, PDHA2, PDK4, PDPK1, PEAK3, PECAM1, PENK, PFKFB1, PFKFB2, PFN1, PGAM2, PGAM5, PGF, PGP, PHAF1, PHETA1, PHF5A, PIAS4, PIGA, PIGY, PIK3C2A, PIK3R1, PIK3R2, PIP5K1A, PITPNB, PJVK, PKHD1, PKN1, PLA2G2A, PLA2G3, PLA2G4C, PLA2G5, PLCG2, PLEKHA4, PLGLB1, PLK1, PLPPR1, PLPPR2, PLPPR4, PMPCA, PODXL, PON1, POU2F2, POU3F1, POU4F2, PPIA, PPM1G, PPME1, PPP1R16B, PPP1R1B, PPP1R3G, PPP3CA, PRICKLE1, PRKAA1, PRKCG, PRKCZ, PRLR, PRMT2, PRNP, PRR5L, PSEN1, PSMA1, PSMD9, PTCH1, PTGS2, PTH, PTP4A1, PTPN11, PURA, PVALB, PYDC1, PYHIN1, RAB15, RAC2, RAD9A, RAG2, RANGAP1, RAP1A, RAP1GDS1, RARG, RASGRP3, RAX, RAX2, RB1, RBBP7, RBM25, RBM4, REEP2, RELA, RET, RGS2, RGS7BP, RHBDD3, RHEB, RHOC, RHPN2, RIMBP3C, RIMKLB, RIMS2, RIPPLY1, RIT2, RNASEH1, RNF180, RNF185, RNF187, RNF2, RNF207, RORA, RPH3A, RPL10L, RPL11, RPL13A, RPL26, RPL36A, RPS10, RPS27L, RPS6KB1, RPSA, RPTOR, RRAGD, RSPO2, RTKN, RTN4, S100A7, SACK1D, SART1, SATB1, SCP2, SCX, SEC14L1, SEC22A, SEC22B, SEC61A1, SELENOM, SEMA4A, SEMA5B, SEMA6D, SEMA7A, SEPTIN2, SEPTIN3, SERPINA6, SERPINE3, SERPINI2, SESN2, SETD3, SFTPD, SH3GLB1, SHMT2, SHROOM2, SIRPG, SIRT4, SIX5, SKAP1, SLA2, SLC11A2, SLC12A2, SLC15A1, SLC16A14, SLC17A8, SLC19A1, SLC22A2, SLC25A1, SLC25A30, SLC25A46, SLC29A2, SLC30A1, SLC35H1, SLC39A6, SLC44A2, SLC4A11, SLC4A8, SLC6A6, SLC9A9, SLIT2, SMAD1, SMARCA2, SMARCA4, SMARCC1, SMURF1, SMYD1, SNAI2, SNAP91, SNCA, SNCB, SNW1, SNX4, SOAT1, SORD, SOX11, SOX12, SPDYA, SPIDR, SPINK13, SPOCK3, SPP2, SPTA1, SRC, SRD5A1, SRPRB, SS18L1, SSC5D, SSR1, STAU2, STEEP1, STIM1, STMN1, STOM, STX10, SUMO1, SV2A, SYNE3, SYNJ2BP, SYPL2, SYT12, SZT2, TACR3, TAF12, TAF15, TAF7, TAFA4, TAL1, TANGO2, TAOK3, TATDN2, TBC1D17, TBC1D20, TBK1, TBL1XR1, TBX5, TCP11, TEAD2, TECRL, TELO2, TENT5B, TESK1, TF, TGFB1, TGFB3, TGFBR2, TH, THBS3, THEM4, THRB, TICAM1, TINAG, TIRAP, TJP2, TLE1, TLN1, TLR8, TLR9, TMEM161A, TMEM167B, TNC, TNF, TNFRSF11A, TNFRSF4, TNFSF4, TNRC6C, TOMM20, TOMM40L, TP53, TP53BP1, TPH1, TPM1, TRAF2, TRAM1, TRAT1, TREM2, TRIM17, TRIM27, TRIM40, TSLP, TTBK1, TTLL12, TWIST1, U2AF2, UBR3, UGCG, UGT1A8, USP28, USP44, USP51, UTF1, VAMP3, VCP, VDR, VEGFA, VEGFB, VEGFC, VMA12, VPS11, VPS13A, VPS13C, VPS18, VPS4B, VSNL1, WASHC3, WDR5, WDR93, WFDC11, WFDC9, WNK3, WNK4, WNT1, WNT2, WNT3A, WNT5A, XCL1, XCL2, XCR1, YJEFN3, YWHAG, YY2, ZC3H12A, ZCCHC12, ZDHHC15, ZFP1, ZFPM1, ZNF550, ZNF565, ZNF675, ZNRF1

Column: mmc5.xlsx-h_all_v2022_1_Hs_symbols-Unnamed_215
Genes (888): AARS2, ABCA3, ABHD17C, ABI3, ACAD10, ACHE, ACOT11, ACP3, ACSM4, ACTB, ACTL6A, ACTN1, ACVR1, ADAMDEC1, ADAMTS15, ADAMTSL2, ADAMTSL4, ADAMTSL5, ADCYAP1, ADGRB1, ADGRF5, ADIG, ADORA2A, ADORA2B, ADPRS, ADRA2A, ADRB3, AGER, AGT, AK2, AKR1C3, AKR1D1, ALDOA, ALKAL1, ALKBH2, ALPI, AMBRA1, ANG, ANKRD17, ANKRD23, ANKRD53, ANKS6, ANO6, AP3B1, APAF1, APBA2, APLP1, APPL1, AQP3, AQP9, ARF4, ARHGAP40, ARL3, ARL6IP1, ARL8B, ASCL1, ASNSD1, ATAD3A, ATAT1, ATF2, ATG5, ATP2B1, ATP2B4, ATP2C1, ATP4A, ATP5MJ, ATP5PO, AVP, AXIN2, B3GLCT, B4GALNT2, B9D1, BAZ1B, BBS1, BCL2, BCL2L12, BCL3, BCL6, BCL7A, BCO2, BET1L, BIN2, BIRC7, BMAL1, BMP10, BMP3, BMP6, BPIFA1, BPIFA2, BRAF, BRCA2, BRINP3, C20orf173, CA2, CACNA2D1, CACNA2D4, CACNG7, CALCOCO1, CAMSAP2, CAP1, CAPRIN2, CARD11, CASP1, CASP8, CASR, CATIP, CBX2, CCDC117, CCKAR, CCNA1, CCND2, CCNT2, CCR2, CCT7, CD28, CD74, CD79A, CD81, CD93, CDC20, CDC26, CDH23, CDH26, CDT1, CENPV, CFAP52, CFHR1, CFLAR, CHCHD10, CHCHD5, CHCHD6, CHMP2B, CHMP4A, CILK1, CITED1, CLDN5, CLEC12B, CLEC2B, CLSTN2, CNOT1, CNOT6L, CNTNAP2, COA8, COBLL1, COL1A2, COL24A1, COLQ, COX7B2, CPNE3, CRAT, CRHBP, CRLF3, CRTAM, CRYAB, CRYBB3, CSH1, CSK, CSMD1, CSNK2B, CST3, CSTF3, CTDNEP1, CTNNB1, CTSL, CTSZ, CX3CL1, CXCL12, CXCL13, CYLD, CYP24A1, CYP26C1, CYP27B1, CYP7A1, DAB2, DAD1, DBH, DBN1, DBNL, DBP, DCAF12, DCLK1, DCTN5, DCUN1D5, DDAH2, DDIT4, DDR2, DEFB114, DGKA, DGKD, DHFR, DHRS11, DHX9, DIAPH1, DIRAS1, DISC1, DKK1, DLL1, DLL4, DLX5, DMTN, DNAJA1, DNAJB14, DNHD1, DNM3, DNMT1, DNMT3A, DNMT3L, DOK4, DPY19L2, DRD3, DSCAM, DTX3L, DUSP26, DUSP5, DVL1, DYNC1LI2, DYRK1A, EDC3, EDN1, EEF1D, EGF, EGLN1, EGR1, EIF4G1, ELANE, ELF1, ELL3, ELOVL1, ELOVL6, ENDOU, ENPP1, EP400, EPAS1, EPB41, EPCAM, EPHB3, EPHX2, EPN1, EPO, ERBB2, ERCC6, ETAA1, ETNK2, ETV1, EXOSC8, EYA1, EZH2, EZR, F11R, F3, FADS1, FADS6, FAM193B, FBN1, FBXO43, FBXO7, FBXW11, FBXW7, FBXW8, FCER1G, FERRY3, FFAR3, FGD5, FGF18, FGF22, FGF3, FGF4, FGF7, FGF8, FGFR3, FGFR4, FIG4, FLG2, FLII, FLOT2, FMO5, FN1, FNBP1L, FNIP1, FOLR1, FOLR2, FOXA2, FOXA3, FOXF1, FOXO3, FREM2, FUT7, FYN, G6PD, GABBR2, GABRA2, GABRG2, GADL1, GATA1, GATA5, GBA2, GBP7, GCC2, GDF2, GEMIN2, GEN1, GFAP, GFM1, GGA3, GIMAP6, GLI2, GLIPR2, GLRA2, GOLPH3, GOSR2, GPLD1, GPR151, GPR37, GRB2, GRID2, GRM6, GRP, GRTP1, GRWD1, GSDMD, GSTZ1, H1-0, H1-5, H2AC16, H2BC10, H2BC4, H2BC6, H3-4, H3C11, H3C2, H4C3, HAP1, HAPLN3, HDAC1, HELLS, HEPHL1, HEXB, HGF, HIF1A, HLA-DRB4, HLA-E, HMGB1, HMGB2, HOMER2, HOXA7, HOXB7, HRC, HSD11B2, HSF1, HSPA1A, HSPA5, HSPA8, HSPBP1, HTR2B, HTRA3, ICAM1, IFNGR2, IFT57, IFT74, IGF1, IGFBP5, IGSF11, IGSF5, IL12RB2, IL1B, IL21, IL27RA, IL36RN, IL4, IL4R, IL6, IL6R, IL7, ING2, INHBA, INPP5F, INSR, INTU, IQSEC2, IRGC, IRS1, ISCU, ITGA7, ITGAV, ITGB1, IVL, IZUMO1R, JAM3, JCAD, JPH3, KCNA3, KCNAB1, KCNAB3, KCNC3, KCNE5, KCNJ16, KCNK4, KCNMA1, KDM4B, KDSR, KIF13B, KIF18A, KIF19, KIF24, KIF5B, KISS1, KLF2, KLHL25, KNDC1, KRT13, KRT75, KRTAP20-1, KRTAP9-9, LAMC1, LAT, LBP, LCP1, LEP, LEPR, LIG3, LIG4, LIPT1, LLGL1, LMAN1, LMNB1, LNPEP, LOC102724971, LPAR3, LRP4, LRRC59, LRSAM1, LSM5, MAD1L1, MAFG, MAGT1, MAOB, MAP2K2, MAP3K8, MAP4K4, MAPK14, MAPK3, MAPK7, MAPK8IP2, MAPKAPK2, MAPRE1, MAPT, MAT1A, MECP2, MELTF, METTL14, METTL4, METTL5, MLKL, MLLT10, MMP14, MMP16, MMP2, MMRN1, MOG, MORC3, MPHOSPH8, MPL, MPO, MRPS27, MSH2, MT-ND5, MT2A, MT3, MTG2, MTLN, MTOR, MUSK, MYB, MYCBP2, MYD88, MYLK2, MYO1E, MYO5B, NACC2, NALCN, NAPEPLD, NBL1, NCBP1, NCK1, NCOA6, NDFIP1, NDUFA7, NECAB2, NEFH, NEFL, NFATC1, NHS, NKAPL, NLGN4X, NMD3, NME8, NOD2, NODAL, NOG, NOS1, NOS1AP, NOTCH1, NPBWR2, NPPB, NPS, NPTN, NR1H4, NR3C1, NR4A1, NR6A1, NRARP, NRP1, NUCKS1, NUF2, NUP35, OAZ2, OPRD1, OPRL1, OPTN, OR10A4, OR10H3, OR1N2, OR1S2, OR2A12, OR2T10, OR2Z1, OR51F1, OR51V1, OR52B6, OR5M8, OR8B4, OSBP2, OSTN, OTC, OVOL2, P2RX7, P2RY1, PABPC1, PABPC5, PADI1, PAK2, PAM16, PAN2, PAQR3, PBK, PCOLCE2, PDCD4, PDE4B, PDE6D, PDGFC, PDHB, PDPK1, PDX1, PEX5L, PF4, PFKFB2, PFKL, PFN1, PGAM4, PGC, PHACTR4, PHLDA2, PI4KA, PIF1, PIGC, PIK3R3, PIK3R4, PIM3, PIP4P2, PKD1, PKD2, PKD2L2, PKN2, PLA2G10, PLA2G2C, PLA2G3, PLA2G4A, PLAG1, PLAT, PLBD2, PLCG2, PLD2, PLEKHA3, PLEKHG4B, PLEKHM2, PLK1, PLN, PLPP3, PLPPR5, PLXNA3, PML, PNLDC1, PNPLA4, PNPT1, POC1B, POFUT1, POLR2L, POLR3K, POMGNT2, POU3F2, PPBP, PPM1N, PPP1CA, PPP1R15A, PPP1R35, PPP2CA, PPP2R1A, PPP2R5B, PPP3CB, PRDM1, PRKAG2, PRKAG3, PRKCB, PRKCG, PRKCQ, PRKG2, PRKX, PRMT2, PRMT7, PROKR2, PSEN1, PSEN2, PSMA1, PSMB8, PSMD13, PSTPIP2, PTBP1, PTH1R, PTK2, PTK7, PTPRA, PTPRC, PTPRK, PUM2, PXN, PYDC1, PYHIN1, RAB11B, RAB22A, RAB26, RAC1, RAD51, RALB, RAN, RAP1A, RAP1B, RASIP1, RASSF2, RBBP8, RBFOX2, RBM8A, RBPJ, REG3A, RELA, RELN, REST, REXO2, RGR, RGS21, RGS4, RGS9, RHEB, RHOD, RHOU, RIMBP3B, RIMS3, RLIM, RMDN1, RNASEL, RNF152, RNF169, RNF215, RNF5, RNMT, ROBO1, ROCK2, ROPN1L, RORC, RPA2, RPH3AL, RPL23, RPL27, RPS27A, RPS6, RPS7, RSPO1, S100A8, SAPCD2, SAR1A, SCAMP5, SCAPER, SDR16C5, SEC13, SEC16A, SEC24D, SELP, SEMA4G, SEMA5A, SEMA7A, SENP1, SENP5, SEPTIN1, SERPINF1, SERPINH1, SESN2, SFPQ, SFRP1, SGIP1, SH3RF1, SIGLEC1, SIK1, SIRT1, SKA1, SLC12A3, SLC12A5, SLC15A2, SLC16A1, SLC22A1, SLC22A11, SLC22A2, SLC22A5, SLC25A11, SLC25A5, SLC27A1, SLC2A3, SLC30A8, SLC32A1, SLC34A1, SLC35C1, SLC39A14, SLC39A3, SLC6A12, SLC6A20, SLC6A7, SLC7A7, SLCO1B1, SLIRP, SLITRK5, SLITRK6, SMAD1, SMAD2, SMAD7, SMAP1, SMARCA4, SMARCB1, SMARCC2, SMURF1, SNAP23, SNAP91, SNCA, SNX4, SNX5, SOCS6, SOD3, SORL1, SOX4, SP3, SPATA13, SPHK1, SPHK2, SPINT1, SPOCK1, SPTAN1, SPTBN1, SPTBN5, SRD5A2, SRF, SRGAP2, SRGN, SSH3, SSR2, ST8SIA3, STAC3, STK17B, STOML3, STOX1, STX1A, STXBP5, SULT1A3, SUPT3H, SUPT4H1, SURF1, SYT11, SYVN1, TAF13, TAFA4, TAMALIN, TANGO2, TAOK1, TARBP2, TBC1D1, TBC1D12, TBX1, TBX2, TBX3, TBXA2R, TCF23, TERF1, TFEB, TFRC, TGFB2, TGFB3, TGFBR1, TGFBR3, THOC2, THRA, THRB, TLR2, TMEM161A, TNC, TNF, TNFRSF21, TNFSF11, TNFSF14, TNS3, TOMM20, TOMM22, TP53, TP63, TPI1, TPR, TRAF3, TRAPPC12, TREM2, TRIM5, TRIR, TRPC1, TRPM2, TRPV5, TRRAP, TSC1, TSG101, TSHR, TSPAN17, TSPEAR, TTC7A, TUBB, TUBB1, TWF1, TWF2, TWIST1, TYROBP, UBB, UBE2NL, UBTF, UBXN1, UCN, UGT1A7, UGT2B4, UNC45A, UTF1, UVSSA, VAPA, VCP, VCPIP1, VEGFC, VIM, VPS25, VSNL1, VWC2, WASHC5, WDPCP, WFDC9, WLS, WNT2, WNT5A, XCL1, XRCC1, XRN1, YIPF5, YWHAB, YWHAH, ZAP70, ZBTB7A, ZBTB7B, ZC3H12A, ZDHHC14, ZDHHC19, ZDHHC9, ZEB1, ZFAND2B, ZFP36, ZFP41, ZFYVE1, ZNF296, ZNF519, ZNF572, ZNF582
